Paper: PMC11385079
Source: Rummagene, which extracts columns of genes from supplementary tables. Genes are given as human symbols even where the study used another organism, and not in the table's order.

Column: jciinsight-9-177788-s237.pdf-9-Gene
Genes (8): B2M, HLA-A, HLA-B, HLA-C, PSMB8, TAP1, TAP2, TAPBP

Column: jciinsight-9-177788-s240.xlsx-Figure1G-Relative_mRNA_expression; jciinsight-9-177788-s240.xlsx-Supple_Figure2A-Relative_mRNA_expression
Genes (9): B2M, HLA-A, HLA-B, HLA-C, PSMB8, PSMB9, TAP1, TAP2, TAPBP
